Paper: PMC4395112
Source: Rummagene, which extracts columns of genes from supplementary tables. Genes are given as human symbols even where the study used another organism, and not in the table's order.

Column: pone.0122797.s004.pdf-0-Unnamed_9
Caption: from NCBI, was used to associate genes to biological pathways. Results from this analysis (**S3 Table**)  List of genes located close to significant SNP markers and which biological pathways they belong to.(PDF)  Click here for additional data file
Genes (8): UBE2N MUC15 GALNT4 LAMC1 EPS15 SOCS2 ATP2B1 LRP8

Column: pone.0122797.s003.pdf-0-Gene
Caption: distance using DAVID. These identified genes belonging to 35 biological processes (P-value < 0.05; **S2 Table**)  List of GenBank accession number and names of genes of the RefSeq sequences located within a ±1Mbp distance from significant SNP markers.(PDF)  Click here for additional data file
Genes (28): OSBPL9 SLC1A7 USP24 TMEM59 CCDC50 FAM151A QTMAN ACOT11 KLF4 CIMAP2 LRP8 IFT25 PODN ATP13A5 EPS15 ATP2B1 FAS RNF11 AFTPH VPS54 DIO1 EHBP1 PARS2 CDKN2C DHCR24 SCP2 DMRTB1 ELP1

Column: pone.0122797.s003.pdf-2-KIT
Genes (13): SMG7 LAMC1 UCHL1 MUC15 TSEN15 TMEM156 ZAR1 PDCL2 SHCBP1L UVRAG TLR10 C1orf21 APOBEC4
